Paper: PMC11755925
Source: Rummagene, which extracts columns of genes from supplementary tables. Genes are given as human symbols even where the study used another organism, and not in the table's order.

Column: 12916_2025_3871_MOESM2_ESM.xlsx-TableS15-hsa-miR-874-3p
Genes (148): MSRB3, MTMR3, THAP2, UNK, NRCAM, RGS9BP, COL9A2, FGF1, SNX24, KDM4A, EIF4EBP1, FARP1, WT1, PRRX1, MOG, CNKSR2, POU2F2, MARCHF9, IGFBPL1, BCKDHB, ACTMAP, FMR1, CORO1C, CPEB4, LSM14B, SSH3, TP53INP2, BCLAF3, BCAS3, HEPN1, MINDY1, CHP1, RASSF5, OSTM1, PPM1N, GDPD5, TOMM20, LHPP, BMF, AQP3, SLC12A5, POLD4, SLC22A9, AGO3, MMP19, HIF1AN, SLC30A8, MBLAC2, THRA, FAM53C, TAL1, EXOC7, DCPS, NR2C2, ZDHHC16, CLSTN2, PLEKHB2, SLC25A11, PIGG, PAX3, PPP5C, RGS4, CDK8, ATG16L1, SIX5, NUFIP2, GDF11, NECAB3, USP8, LMO4, RBFOX3, LEP, EEF1AKMT3, LSM12, GRIP1, POLDIP2, CFAP263, FICD, USP46, PTCHD1, CACNB2, ZDHHC3, PPP1CA, ZBTB6, GLDC, FMNL3, CRCP, POU3F2, STRN, PANK1, TRIM9, UPF3B, ADAM19, DCUN1D3, FBXO33, HEG1, PHLDA3, HSD17B8, DCAF10, C17orf107, TRAPPC14, TIMM22, PPP6R2, SORCS1, CNTNAP2, SAMD12, BDH1, SLC46A1, USP43, ESRRA, MXI1, MRRF, PIP4P1, EPC1, EGR3, VKORC1, CDK16, NEBL, DCTN2, RLIM, ATXN1, RAB13, ZNRF1, PTGFRN, ITPRIP, ATF3, IL2RB, HTR2C, ZC3HAV1L, CYB561D1, RHOBTB1, PTPN12, NUDT13, TNNI1, SYT15, ASB6, MCAM, PAX6, SEC22A, PAAF1, PROX2, BCL2L13, PBX1, DYNLL1, AJAP1, MYRF, NEK8, CPLX2

Column: 12916_2025_3871_MOESM2_ESM.xlsx-TableS15-hsa-miR-6842-3p
Genes (139): TNFRSF13C, ANKRD36, MRPL30, SLC43A2, MIEF2, SLC35E2B, C2orf15, GSTK1, PTP4A3, UBE2T, PGLYRP3, SHB, RABAC1, MAP2K7, ATOH8, RHOJ, RPP14, TTBK1, B3GALT5, MYL6B, FBXO41, TCF23, NECTIN1, SCNN1G, PTPN18, PAK4, ST3GAL2, SPN, HIVEP3, SNX21, CISD3, SNPH, KCNJ6, ITGA3, RNF24, ST6GALNAC6, ABCF1, RBM33, TSPAN14, SZRD1, GOLGA7B, PTCD1, PTPRT, PEX26, PHB2, STARD5, LGALSL, KRTAP1-1, DNAJB12, SH3TC2, FTL, SCIMP, METRNL, RWDD2B, SELENON, ATPSCKMT, SPRN, BICRAL, TP53, CCDC38, FLNB, OR52I2, PER2, TMEM164, APOC4, POTEM, MPI, ZNF707, AGO3, PBOV1, POTEG, ALG14, ZNF70, AGFG2, MRTO4, NUDCD3, SHROOM4, GUCD1, ORAI2, SH3PXD2A, DAOA, PIGP, ZMIZ2, APOC2, CD84, MRNIP, MAVS, ABI2, CHMP3, SMTNL2, TMEM154, TNS4, EVC, NKD1, FBXO31, TANC2, XYLT1, COG8, LMF1, ARHGEF39, TRIM40, DNAJC30, THOC5, SFXN3, FHL2, PDF, RPAP2, MYL12A, YIPF4, WNK2, NKIRAS2, MGST1, CASP14, POP4, PLEKHO1, FAM222B, STN1, ASAP3, HADHA, SNX22, TP53I11, AAK1, CYP20A1, FBXO44, MAP3K9, TECPR2, HEYL, FAM234A, ASB16, SLFN12L, IGFBP4, STUM, LY6G5C, IKZF3, GOSR1, BSN, NDUFA11, MOCS1, GIPC3

Column: 12916_2025_3871_MOESM2_ESM.xlsx-TableS16-node1_gene
Genes (545): FBXO41, LGALS3, PCDH15, RAB13, CYBRD1, DNAJC6, ZEB2, GBP1, PTPN12, MARVELD2, MAPK8, RHO, GDI1, CMC1, ITGB1BP1, MAPK10, SENP1, SPOPL, CEP63, HIPK1, XPO4, STRN, ERC2, VAPB, INTS8, RHPN2, PSMD12, STMN2, CYP20A1, DCX, CASP1, SLC4A7, STAG2, ZNF606, TGFA, SYNCRIP, MAD2L2, TMPO, SHISA9, WWC3, USP9X, DDIAS, CDKN1B, PIK3CB, WASL, ZNF148, CUL2, MINK1, ANKFY1, HMGB1, NUDT21, UNK, MYO1C, UBE2V2, MMP16, FDXACB1, NUFIP2, ATF3, YES1, GOLGB1, ITGA8, ARHGAP17, PIGG, TTC7A, LATS1, DCPS, MAPK1, LEF1, B3GALT5, DYNC2H1, MCU, BBC3, BCL9, HCFC2, EP300, SGIP1, GOLGA7, PTGER4, CYB561D1, ACVR2A, OSBPL5, NR2F2, STXBP6, CEP350, BMI1, ATP5MC3, TNS2, FMR1, POU4F1, MYL12A, TMEM161B, CDIPT, BCL2, LEP, ARID4A, PANK1, TAF1L, ARSB, DIP2C, MAPRE2, UBN2, SLC17A6, XPO1, ST6GALNAC6, BDP1, G6PC2, SAMD12, CDC50A, TNFRSF25, ZFHX3, ZNF185, SNPH, ATG12, ARPP19, BAD, RALA, ZFX, SRSF1, RGS4, CDK8, EGR3, WDFY3, PABPN1, MEF2C, ROCK2, KRAS, BLM, ASB16, EIF2AK2, SIM1, PAX3, EAF1, TRIM9, JAK1, SUMF2, SCARB2, MBOAT2, PAN3, TMEM65, PDE10A, KDM6A, GNAI1, ADGB, EZR, ETS1, MAP3K19, HLF, YAF2, TNPO1, OTUD6B, LUC7L3, PEX5L, THRA, TP53BP1, CPEB3, ABHD2, HIRA, COPS2, BCL9L, COL15A1, BSN, DZIP3, MBNL1, EXOC7, EPHX2, SCLY, PAH, TBL1XR1, GNPNAT1, AGO3, MECP2, PDCD6, TENT4B, RAB28, MAN1A1, DCUN1D3, HSPA5, TBCEL, NR5A2, PLCZ1, PTPN3, TLN2, EN1, SMG1, MAP1B, H4C16, NOVA1, NRCAM, ANGPT2, PABPC1L2B, HHIP, SSH2, GLDC, NPY2R, MARK2, SAR1B, AFF4, BRCA1, MED13, TSHZ1, SPRY3, PAK3, PAX8, LRP12, MVB12B, PSMD1, EIF4G1, DNAH2, SNX24, POLD4, FGF1, DLG2, HSPH1, ERP44, TXNL1, AFDN, TOMM70, LPGAT1, HERC4, RYR3, WDR44, PHF3, CREB1, TP53INP2, AKT3, PUM2, EIF2A, LNPEP, BPTF, RABAC1, TMEM178B, RRM1, SMAD5, ATG10, P4HA1, MGAT4A, NRXN2, DGKA, NRP1, IL2RB, GRIA4, UPF3B, FOXJ3, ATP2A2, TIMM22, RSF1, AKAP13, TTF2, CNTN4, ZNRF1, HSPB8, RAB3C, NCK2, KCNC3, CCNF, ADAMTS9, IFNG, CUL4B, CTNND1, MLLT6, PHETA1, DBF4, PHKB, USP43, SPRY2, DAZ2, NCOR1, FMN1, SOS2, NLRP9, NRIP1, SKAP1, SH3RF1, GRIA1, MTMR3, RNF135, NR2C2, NFIL3, SLC12A2, WT1, SH3GL3, TOP1, TAF15, GIT1, EIF4EBP1, CPEB2, IRAG1, PRLR, PNPT1, USO1, KMT2C, OCRL, HDAC9, CNNM4, IQGAP1, SOS1, SEC22A, GRIA2, TMX3, NAA25, RUNX1T1, TCEANC2, TNNI1, USP10, CBR4, PDCD10, CNNM2, DYNC1I2, RMND5A, DHX32, CNOT4, PARP3, PPL, HTD2, PTCH1, CSTF3, ASB6, SYT2, ZNF827, COL9A2, LHX1, RAB6B, U2SURP, EYA1, CTSH, HTR2C, MAGED1, CDH8, SHB, ESRRA, SELENOI, PPARGC1A, GRM1, PFN2, MLST8, SH3PXD2A, KAT6B, MEIS2, ZMAT3, PRKCB, SENP7, WIF1, MET, POU3F3, BCKDHB, CACNG7, CYLD, MIB1, BAALC, DMD, ESRRG, POM121C, PTEN, TAF4, SATB1, CXCL3, PBX1, GNAQ, GATA2, CREB3L1, KAT6A, TOB1, APC2, CDK17, CSNK2A1, SRSF11, NR2F1, EDIL3, TEAD1, KCNQ5, NKD1, FSCN1, ZEB1, RHOBTB1, EPS8, HIPK3, ZMYM4, DCTN2, USP38, RIMS2, ZNF70, PDGFRB, PCGF5, RB1, RICTOR, PAWR, PLEKHM1, HSPE1, NF1, INO80C, SLC6A18, ADAM19, RLIM, MSL2, VKORC1L1, AJAP1, RPS6KA5, LIN7A, WWC2, MTMR4, SS18, DSEL, PAX6, UBQLN1, CELF2, SLC30A8, SYT11, EPC1, MRRF, CRYZL1, RTF1, PIP4K2B, CLSTN2, APOC2, SUZ12, DYRK2, GCLM, WDR64, EVC, SHISA7, AMMECR1, SLC39A10, ATXN1, MECOM, CPLX2, SERPINE1, RC3H2, PLEKHA4, BNIP2, TMCO5A, GSK3B, ARHGEF39, BCAR1, OTX2, PDS5B, SREK1, PPP1CA, CDK5R1, PCDH17, PPM1L, ZCCHC14, WNK2, RPRD2, RHEB, TAF3, RAP2C, PLD5, CHD9, DYNLL1, ASCL1, BAZ2B, NFIA, EIF3E, DCAF10, DNMT3A, IKZF5, FBXO31, MAPK6, RPGRIP1L, TNRC6A, NXPH1, AMPH, MSTN, PITX2, GCC2, VGLL3, SMURF2, CNR1, TP53, BCL11B, ZCCHC4, RORA, BCLAF1, POU2F2, BCL2L14, LPP, NUFIP1, ARID2, SP3, LSM14A, RAB27B, SESN3, FAR1, NUTF2, GTF2A1, GK5, ADM, USP46, CDKN1A, KLHL13, TFPT, CNOT6L, NEGR1, CREBBP, AP2B1, AKAP4, FOS, SF1, AHCYL2, HSD17B8, GOLT1B, REV3L, GABRB3, THRB, KLC1, FOXP1, TOMM20, JMJD1C, PNPLA4, GOPC, LCOR, DDI2, GOSR1, TRIM40, TRIM2, USP8, ABI1, SIKE1, RAB1A, AIMP1, INTS6, MYO5A, PAFAH1B1, MEX3B, EPAS1, PPM1N, ITGA3, GALNT7, PTGFRN, NCOA2, SPRY4, NR4A3, RNF11, KDM3B, NCAM1, SCN3A, MYT1L, HYCC1, CLOCK, SCNN1B, NEMP1, CADM2, PKP4, KLC2, SETD7

Column: 12916_2025_3871_MOESM2_ESM.xlsx-TableS16-node2_gene
Genes (564): MAPK10, OTUD6B, SPRN, GRIA2, ASB6, DNAJC6, INO80D, USP8, CGGBP1, NPY2R, CCNF, CEP63, BCKDHB, COPS2, FOS, USP10, PER2, MINK1, BLM, IQGAP1, SLC46A1, ITGB1BP1, LEP, CSRNP3, PTPN12, FBXO41, FAM53C, MTMR3, TAF15, DLG2, SERPINE1, TNPO1, EP300, ADGRB1, GOSR1, STRN, GRIA4, EIF2AK2, IMPACT, EPS8, TENT4B, ATG16L1, SLC25A33, TANC2, HIVEP3, TOP1, TEAD1, PDGFRB, BMI1, BCL2L13, APC2, NKAIN2, LSM14A, ASCL1, BSN, UNK, ERC2, PTPRG, SYT2, CCDC126, BRCA1, NCOA2, STMN2, EXOC7, PIK3CB, HSPE1, RB1, LEF1, KCNC3, SLC6A1, POLD4, TLN2, DZIP3, MAP1B, PIGP, PRRX1, POU4F1, EIF3E, SIX5, ZDHHC3, SRSF1, PHB2, HEMK2, TSPAN14, MEF2C, PAX3, OSTM1, PTPRN2, SLC39A10, VAPB, SLC25A11, CNTNAP2, RABAC1, YES1, TP53, BCLAF1, KAT6B, MYO5A, EPAS1, GDF11, PDCD6, ESRRG, ROCK2, AGO3, PUM2, CTNND1, RICTOR, JMJD1C, NCAM1, HMGB1, ABCF1, ORC5, EZR, ARID4B, PTPRM, KCNJ6, WNK2, LMF1, RNF135, NUFIP2, MTMR4, CUL2, PHLDA3, HSD17B8, RLIM, ID1, SETD7, NR2F1, DBH, PPARGC1A, NACA, GNAQ, SPOPL, SF1, EPC1, SOX6, HERC4, CEP350, TRIM2, FTL, LMO4, PBX1, MAPK8, DCX, BCAR1, BCL9, CADM2, FBXO44, RUNX1T1, EIF2A, MAP2K7, RTF1, BCL11B, CNKSR2, TXNL1, HNRNPUL2, MET, PPP5C, MAPK6, PLCZ1, PAX6, PCGF5, XPO1, THRB, CACNB2, SH3PXD2A, NEK8, PLEKHO1, ZNF148, LHPP, DMD, WT1, EIF2S3B, TAF3, GNPNAT1, SMTNL2, CLOCK, FSCN1, SUZ12, GOLGA7, TOMM20, TNNI1, PRLR, ZNF827, MARVELD2, CASP1, LSM12, NFIA, RAB27B, HCFC2, CDKN1A, ZEB1, RASSF5, CRCP, RWDD2B, SHISA9, ACVR2A, USO1, SLC7A11, GRIA1, KMT2C, NRP1, CHMP3, PTCH1, LCOR, SSH3, CHD9, ADM, PEX5L, PROX1, VKORC1, TAF1L, PSMD1, KMT2A, ADAM19, EPHA7, RBM27, FICD, KAT6A, PSMD12, SCARB2, PPM1N, PDF, GNAI1, KCNT2, DYNLL1, RAB28, INTS6, DTNA, CDK8, RNF145, XYLT1, NRXN2, GIT1, TOB1, VCPIP1, CPNE4, BAD, PHF3, GTF2A1, KMT5B, DYNC2H1, NUTF2, POU2F2, COL8A1, TMX3, UBE2T, CYP20A1, CDK16, EYA1, SGIP1, MECP2, GATA2, PIP4P1, APOC4, YIPF4, RPS6KA5, NEGR1, CDKN1B, PRKCB, JAK1, TMEM164, ATP8B1, AQP3, CSTF3, RAB13, RYR3, PEX26, PPL, XPO4, SREK1, ZEB2, MRRF, SFXN3, CPEB4, UBR3, CACNG7, RGS4, CASP14, RBFOX3, LRRTM1, NECTIN1, COL15A1, SMURF2, TP53BP1, HEG1, MOG, NUDCD3, CNOT4, SLC34A2, IGFBP4, RHPN2, ASB16, RANBP3L, TFPT, CSNK2A1, MYO1C, NTF3, AIMP1, NUDT21, ARID2, UBQLN1, DAOA, PABPN1, USP46, HIF1AN, KLC2, MXI1, BPTF, ASAP3, PAAF1, GCC2, AMPH, ZNRF1, ELN, LATS1, RRM1, AFF2, NR4A3, ARHGEF39, ID4, U2SURP, KLHL13, UPF3B, AP2B1, ARID4A, AFDN, GK5, USP43, ATXN1, DNAJB12, ZNF24, EGR3, TMEM161B, SH3GL3, SBNO1, LANCL2, STAG2, RGS9BP, EIF4G1, DGKA, ZFX, AKAP13, REV3L, ABI1, HDAC9, SOS2, GDF6, MAP3K19, MARK2, AKT3, CREB3L1, ABI2, BICRAL, RHOBTB1, GDI1, PAFAH1B1, GOLGB1, MPI, CREBBP, HPD, KLF13, PARP3, TIMM22, OTX2, SH3RF1, PTPN18, BDP1, FGF1, PAK3, DCTN2, MBNL1, TAL1, CUL4B, PTP4A3, NCOR1, MAPK1, SOS1, DNAH2, ARSB, GUCD1, KRAS, FIGN, OSBPL11, GBP1, PPP1CA, FZD1, MIEF2, FBXO31, PAX8, PAK4, ZFHX3, ST13, MCAM, TRIM9, MYL12A, NR2F2, DCUN1D3, RHEB, STN1, PAWR, PTPN3, LNPEP, ITGA3, MAP3K9, CDIPT, MEX3B, UBE2V2, PKP4, TGFA, THRA, SCNN1G, PTEN, POP4, HTD2, GSK3B, SLC12A2, SENP1, INTS8, IKZF2, SPRY2, CYLD, LGALS3, CNR1, SNX22, HIRA, SELENOI, SMAD5, POM121C, NRCAM, THAP2, SYT11, WASL, AFF4, RPGRIP1L, BCAS3, MLST8, NKD1, CPLX2, SHB, COG8, MAD2L2, TNRC6A, FMN1, MRTO4, HTR2C, NR2C2, INO80C, RABEP1, PTGFRN, POU3F2, IRAG1, SUMF2, HEYL, CREB1, ATF3, CDK5R1, BCL2L14, GLDC, SATB1, FMNL3, RAP2C, PDE8A, DNMT3A, TCF23, CMC1, MYT1L, SYNCRIP, ATP5MC3, B3GALT5, DGKZ, MAGED1, DYNC1I2, PIP4K2B, CORO1C, NECAB3, FMR1, LUC7L3, CXCL3, THOC5, ANGPT2, MEIS2, NDUFA11, SEC22A, KCTD15, HSPH1, GOPC, SLC30A8, TMPO, MBOAT2, EAF1, ETS1, L3MBTL2, LIN7A, RAB1A, NKTR, NF1, DCAF10, NUDT11, SPN, USP9X, KDM3B, FLNB, TNFRSF13C, EIF4EBP1, IKZF3, FHL2, DUSP13B, TAF4, DENND5B, LY6G5C, SPRY3, RAB3C, CDK17, GSTK1, AAK1, IL2RB, DNAJC30, ST3GAL2, ST6GALNAC6, COL9A2, MMP19, MED13, RORA, HYCC1, MGST1, TP53I11, OCRL, FOXP1, ATG12, TOR4A, MINDY2, MAVS, KDM4A, TTBK1, MC1R, APOC2, BCL2, TNS4, MSL2, CNOT6L, PANK1, GRIP1, WWC3, MRPL30, MYL6B, PITX2, SIKE1, MECOM, HADHA, SELENON, CREBZF, CLSTN2, RPAP2, TBL1XR1, TTF2, ERP44, KCNAB3, SLFN12L, BMF, CALM1, ESRRA, RPRD2, RHOJ
